Paper: PMC9784129
Gene lists read by software from the paper's tables and supplementary files (Rummagene). Names were converted to human gene symbols, whatever the organism studied; row order is not kept.

Column: life-12-01964.nxml--Target_Gene
Caption: for discussion. The representative miRNAs and their predictive roles were summarized and presented in **Table 3**  Summary of the representative miRNAs associated with COVID-19 severitiesNRP-1TLR4SOS2, BACH2, MITFMYD88, c-FOS, RAP1BARHGAP21NIBPACE2, IL8POU2F2PDCD1LG2SDK2NR5A2MOSMOPHF6
Genes (9): TLR4, ARHGAP21, PDCD1LG2, NR5A2, TRAPPC9, MOSMO, PHF6, SDK2, POU2F2
